Paper: PMC11195465
Gene lists read by software from the paper's tables and supplementary files (Rummagene). Names were converted to human gene symbols, whatever the organism studied; row order is not kept.

Column: KEPI_19_2367385.nxml-Table_1-Gene
Genes (16): ADAM10, CD244, CDK1, CPNE3, EPS15L1, ICA1, LAPTM5, NSD3, PARP8, PLXND1, RARA, RASGRP2, SCML4, ST8SIA6, TRERF1, VPS37B
